Paper: PMC7066119
Gene lists read by software from the paper's tables and supplementary files (Rummagene). Names were converted to human gene symbols, whatever the organism studied; row order is not kept.

Column: Data_Sheet_1.xls-up_BCT_vs_BN-Unnamed_7
Caption: Ex Taq (Takara). The sequences of primers used in qRT-PCR analysis is listed in **Supplementary Table S2**  The sequences of qRT-PCR primers used in this study  Click here for additional data file
Genes (137): ABCC1 ABL1 ANKRD27 ARAP1 ARF3 ARPC1B ASAP2 ATAD2 ATM ATXN7 BRF2 CALR CBL CCDC134 CCDC88C CCND1 CCSER2 CFL1 CHCHD10 CHD9 CLK3 CTCF CYP20A1 DCAF8 DCUN1D4 DGKA DHDDS DIAPH1 DNMT3B DUS2 DUSP16 DYSF EIF2S2 EIF3I EPSTI1 ERBB2 FADS2 FAM53B FARSA FTL GAS2 GCN1 GDI2 GNB1 GNG5 GRHPR H2AC14 HIP1 HMGA2 HPS4 HSPB1 HSPG2 IFITM3 ITFG2 ITGAL KRT7 LARGE1 LCOR LYL1 MARK4 MFN2 MLLT1 MTO1 MYLK MYO9B NFATC1 NMRAL1 NPHP4 NUP214 PARPBP PCSK5 PDIA4 PDXK PFKP PHC2 PLEC PLK1 PLXND1 POLR2J2 POLR2J3 PPIA PPM1B PPME1 PPP6R2 PRKCSH PRR12 PRXL2B PTBP1 PTGES3 PTPN22 PTPN9 PTTG1IP RAB43 RAB5A RAD18 RAPGEF1 RBM5 RELB RHOF RIT1 RPL14 RPL8 RPS16 RPS19 RRP7A RTN4IP1 RUSC2 SEMA4B SERPINE2 SFMBT2 SLC1A4 SLC49A4 SLC4A7 SPECC1 SS18L1 STIL STK11 TBCD TIPIN TMEM91 TMX1 TNPO2 TPRA1 TRAF3 TRIO TRMT2B TTC7A TTLL1 UBA1 UBE2C UQCRH UTP18 XPO5 ZFR ZNF124 ZNF169 ZNF423

Column: Data_Sheet_1.xls-down_BCT_vs_BN-Unnamed_7
Caption: Ex Taq (Takara). The sequences of primers used in qRT-PCR analysis is listed in **Supplementary Table S2**  The sequences of qRT-PCR primers used in this study  Click here for additional data file
Genes (63): AASS ABCD3 ADGRL2 AHNAK ALDH1A2 ASH2L ATP9B CARF CEP290 CRPPA DDX17 DYNC2LI1 EFTUD2 EML5 ETV5 EYA1 FAF1 FLVCR1 FOCAD G3BP1 GLI3 GTF2F2 H1-5 HSDL2 ICA1L ITPR2 KIAA1328 LRBA MEMO1 MTR NRXN3 NUP107 OMA1 PIGP PKD2 PRKD1 PTGR1 RAB3GAP2 RERE RPRD1A SCAPER SEMA3C SLC22A23 SLC30A7 SMARCC1 SMN1 SMURF2 SNTG2 SVEP1 TBCK TLCD4 TMSB4X TPGS2 TRPC1 TUSC3 UBR5 UMAD1 USP28 USP9X VPS13D WDR59 ZNF133 ZNF280D
